Source: Rummagene, which extracts columns of genes from supplementary tables. Genes are given as human symbols even where the study used another organism, and not in the table's order.

Genes (1061): UTP14A, FHL2, ABHD18, ERI1, CRYBG1, GPA33, TBC1D15, SEMA4G, TRIM27, MGAM, BACE2, OAS3, PRODH2, ACOT12, GORAB, SNRPB2, PUM3, ALPL, TMEM254, RC3H1, RAP2B, TXNDC16, PROS1, ASGR2, TTC38, CES1, SLC43A1, STN1, GDAP2, SGMS2, GNL2, ADCY1, NT5E, KLKB1, CH25H, PPP1R12A, HMGCS2, POGLUT2, BCKDHA, ZNF195, TBC1D31, B4GALNT1, ERO1B, NTF3, KDM1A, BBS9, ARRDC3, GAS2, TCERG1, DHRS7, IDNK, DECR1, SLC27A2, DCAF11, FYRD1, MCL1, REPS2, SHANK2, BTC, METTL22, TBC1D12, APOM, RPS19BP1, MIDEAS, IPCEF1, GALNT11, MED26, DISP1, ERC2, PSMD11, KANSL3, ZYX, CACNA2D4, CAMSAP1, TGM1, NFIB, CNBP, DOC2A, NEK11, CLBA1, SCIN, RNF130, MARCHF7, HIVEP2, PRKACA, CHD1, ACACB, DOT1L, LSG1, CACNA1D, TMEM39A, LRMDA, PHGDH, OAS1, PDP2, ELOVL5, PDE5A, ABHD2, RAB3A, ZMYM3, ATG101, CCT2, CEP15, DERA, ST8SIA3, CTSV, ARHGAP8, EIF4A1, PLPP5, BZW2, COPZ2, ABCA6, WARS1, PLXNA2, MACROD2, NEDD4L, TCP1, SLC25A23, MAT1A, SLCO1B3, ARHGAP24, RRP12, WFS1, GNAI1, OTC, KLHL21, C14orf93, ERBB3, ME3, PLOD2, PTK2B, HCAR1, LGALS3, KCNAB2, ARIH1, MYL12A, ERCC8, SLC13A3, PIR, SHC4, TTYH2, DGAT2, SEPTIN11, ESR1, FETUB, IRAK3, ADH5, RAB24, TSPAN6, RABGEF1, URGCP, EMC9, METTL15, PEPD, LRRK1, MAN2B1, JCHAIN, SARS1, MVK, AIFM2, ELAPOR1, NDRG1, EPN2, INTS6, DNM1, GTPBP2, NTPCR, HNRNPA1, N4BP1, UTP6, ULK2, SLC39A11, NMT2, SLU7, AASS, KLF6, FLVCR1, ADSL, SLC25A13, UTP25, PLCB1, PRLR, HMGCR, PRPS1, PAXBP1, EIPR1, REEP6, TUBA4A, TMEM260, SLC20A1, CYP4X1, BAHCC1, SORBS3, TRPM6, METTL13, PIK3R4, EPB41L5, ACTA2, KANSL1L, C15orf62, NMRK1, MAP4K4, PPFIA2, LYRM4, TJP2, IL17B, PDLIM7, SLC10A5, C1S, CFI, STARD10, NOTCH2, METAP2, KANK1, KIAA0825, YAP1, ZDHHC4, RUNX1, SUGT1, PTPRF, TNK2, NMRAL1, UBE3A, TMCC1, FMO1, CLMB, CPT1A, PPAN, RALGAPA1, NFXL1, ARMC9, DENND2B, TM4SF4, HDAC5, LRBA, RAB38, CYP7B1, SLC3A2, LRP1, TYW1, INPP4B, MTHFD2L, AGTPBP1, TCEAL9, GSTM2, DNAJC19, DDX42, SEC14L2, SLC38A10, PBX1, ASNS, TRAF3, DGLUCY, SULF1, SEMA3F, FAM117A, FECH, ZNF280D, PRDM6, TPM1, TCAF2, ABCA2, CYTH2, SLCO1A2, QPRT, SYTL2, PTPRZ1, GSTCD, FIG4, PPP1R13B, TMEM63A, POLR3B, FGD2, AMPD3, GART, PDK2, DBI, MRTO4, WDR43, POLR1A, ZEB1, ELMOD3, COLQ, CGREF1, TRMT6, AKR7A3, OLFML2B, PDE4B, KCNG3, STK10, ZMIZ2, RNF144A, SARAF, SHQ1, CLDN1, VMP1, SMIM19, VARS1, CLIP1, UTY, UBE3C, C19orf38, ABL2, USP10, CFAP20, IGF1R, KATNA1, EGFR, PDE4D, CD81, SLC22A23, FRMD6, CEBPZ, ARAP2, TMEM165, C3, TFRC, GANC, FOSL2, BASP1, RRAS2, SCFD1, ELOVL6, LMF1, OTOGL, WSB1, TMEM82, ACTG1, DDX10, SESTD1, DPP4, MTHFD1L, ZNF23, TDRD3, PGAP2, XRCC1, DPP8, RTP3, ENPP2, TRAF3IP3, CYP1A2, RBKS, PGRMC2, ATG12, MMP8, UROS, TMEM106C, IVNS1ABP, DDX24, PPME1, METTL16, ENTPD5, PLXNB2, SCARB1, WDR36, PTPN12, CSF2RB, RASGRP2, ADPGK, AP1G2, ACOT9, MYBBP1A, TAOK3, APTX, PTBP2, ACE2, PIGR, KTN1, MBD5, HSD17B4, TERF2, ZFP64, MYEF2, RCBTB1, EXOC4, C5, LAP3, FASTKD1, ENPEP, GLP2R, ZNF226, TAX1BP1, MYLK, SLC7A5, TEAD1, ACOX2, TPM4, C6, FSIP1, LCAT, GAREM1, GAPT, ELL2, FTCD, ISG20L2, SUPT6H, FADS2, FKBP5, D2HGDH, SENP2, SIAE, UBAP2, HERPUD1, CD44, ACSM5, CDKL4, AKR1E2, C1RL, FXYD1, LRRFIP2, PML, TMEM131L, FXR2, NAA80, NNT, CPNE4, RAPGEF4, CRYAB, CCND1, F5, PUS7, SENP7, ZNF516, KANSL2, CYP39A1, TSPAN15, NSUN5, SOX6, RBL2, PRPF39, CD1D, ACMSD, TXNRD1, PSMD13, ITPRID2, BCKDHB, FAM222A, GZMA, PDLIM1, GTF2I, PHYKPL, ZFAND5, PSMG1, MAT2A, TFE3, FANCC, SORD, APBA2, CYP2C9, PPARG, YARS1, YES1, AGO4, GJB1, AATF, UBE4B, MNAT1, PRMT2IP, POLR1F, RAI14, GSE1, CYP2C18, BLM, OSBPL1A, SOX13, AAMDC, RORC, AFG2B, TMEM164, ACADSB, PLSCR1, TBCK, KCNN2, SOCS2, RPA2, MIER3, COMT, OSBPL7, CASP6, BRAF, SULF2, CCNL1, STRAP, RDH11, FABP12, RAB5IF, HEBP1, RSRC1, SLC16A2, CCT8, PLAA, PDXK, CSMD1, ACAT1, RBM34, PSMD14, ALCAM, HSD17B7, HBS1L, ZNF236, FMO2, NRIP3, FNTA, NFKB1, DCTPP1, PARP14, AXL, ATP7B, ADAMTS2, NPC1, METTL2A, KDM5D, FAM78A, MTSS1, ZC3H12C, UFL1, SDC2, DPT, BRIP1, FGGY, MRPS21, DAPK1, DIO1, LIN7A, APPL2, TENM3, GSTZ1, SH3GL3, AKNAD1, YTHDF2, DTX4, THOC1, SERINC2, UPRT, ALDH3A2, MAST2, CAT, SIDT1, CD2AP, ATP2B2, EI24, SLC16A6, FAM169A, RNF5, VPS13B, NOA1, ALMS1, GCKR, TPPP, TFB1M, ATG16L1, THBS1, SLC7A6OS, RASA2, ACSM2B, FLNC, TMIE, CPSF6, PAFAH1B2, VPS41, PALM2AKAP2, NDUFB4, ATP13A3, NIFK, KPNA1, DUSP5, CEP43, UBALD1, TFDP2, SIRAL2, UTP11, TGFBI, DMTN, FUBP1, ABCB1, RNF213, NFATC4, ARID5A, P4HA1, PLEKHG5, F12, IYD, NPLOC4, FLNB, FASTKD4, ZC3H12A, EFR3B, ZNF146, TEX30, LMNA, PTPRD, TUT4, SLC17A2, IQGAP2, PDZK1, MTARC1, PDE10A, AIG1, PPP2CB, KHNYN, RAB5B, PXDC1, RABL2B, RELB, CERS6, EPB41, FOSL1, ADGRL1, PCYT1A, PNKD, DHX37, CD47, ATP2B1, ATP2A2, MYO10, SPHK1, IL27, PARD3B, KCTD15, GOLGA7, RPS6KA3, YAE1, USP13, FJX1, EEF2K, PLEKHA1, TRIM5, LAMA3, PA2G4, ICA1, PHKB, GSS, MRPS6, IREB2, CARS1, GTF2IRD1, GIT1, NAT10, PSMD6, ANGPTL3, PSEN2, CLEC4D, AFDN, CHI3L1, OAS2, SIGIRR, TSLIG3B, ITFG2, DIS3L2, ACOX3, MGAT1, SLC41A3, DUSP10, HDGFL3, PIGA, TM2D2, TMBIM1, ACAA1, CCDC9B, LONRF1, ACAD8, ARL8A, UPB1, AEBP1, GCSH, MUS81, CTR9, TPCN1, GSAP, NUDT6, PAQR7, PXMP2, MMAB, UBAP1, MBD1, ATP10A, ITIH4, BAZ1A, CASD1, HADH, CDKN1A, ZC3H7A, APOH, PLK2, IGF1, CCM2, WNK1, SETD4, PRKCB, TACC2, EIF2A, RACGAP1, GIMAP7, IRAG1, MFGE8, PRKAA1, MPPE1, LIMA1, CES2, RASL11B, SLC22A7, TBCE, HYAL2, RXRG, GRHPR, SLC39A8, RNPS1, PDE3B, TRAK2, CD180, NANS, GPR155, RFX7, DNM1L, RBM28, SIRT3, HMGA1, ATOSA, ZBTB20, ZDHHC13, SUSD1, MGLL, PIK3C2G, SELENOO, CDC34, UXS1, CCL23, PIK3AP1, RIF1, AZI2, TTC1, LITAF, CHD2, ELAC2, DGKA, MID2, SREBF1, RMDN2, WRN, TNIK, LRRC28, DNAJC21, GALK2, SMYD3, HJV, PRDM4, ZDHHC15, NEGR1, DDX60, PID1, CFP, ALDOA, A2M, NOL10, SHROOM3, FAHD2A, PLXNA1, SUCLG2, SSR2, PKNOX1, PER1, VPS37A, FAM133B, NAA16, TSLIG1, DDHD1, KLC1, MYO19, SRF, UNC5CL, HNRNPD, GARS1, VEGFC, ZNF618, PTPRN, SPMIP4, VILL, ZNF143, CDK12, ACAD11, EPSTI1, PAK1, MMP2, PHLDB3, MARCHF2, ASCC2, IGFBP2, ADGRA3, PTGR2, ACSF2, DENND2A, ETFDH, PIPOX, LYPLAL1, RSRC2, LRP2, TMEM184C, ARPC5L, GRB10, WEE1, ZNF668, CCDC174, ECI2, ACSM1, THBS2, SMG5, NUP205, BAG3, E2F5, SLC7A1, YIPF1, POU2F1, AKAP6, PIGN, PLAUR, MDH1, RHOBTB1, LARGE1, PFKFB3, AOC3, CRY2, PSMA3, CNST, DDIT4L, TTR, ACE, PIK3CA, CTPS1, SLC8B1, PKD1L2, PPP6R2, MRPL34, IL33, ARB2A, TPP2, CDK8, UBA2, TASOR2, SLC25A12, COBLL1, UROD, HSD17B2, PRCP, TAMM41, ABCA3, PDP1, VEPH1, LIPH, SDHA, SPIDR, TOX3, ACKR2, STAB2, ZNF655, ALDH1L1, ACOT2, TMEM62, RHOBTB2, TOR3A, RUVBL2, MYH9, DPYS, PTH1R, HACD2, ATP6V1B2, SLC25A48, RDM1, OTUD4, TNPO2, PTPN2, RCAN1, GATB, RUNDC3B, TMC3, TIPRL, PNPLA3, TM7SF3, TENT4A, RRS1, C8B, GARNL3, UBQLN1, ID4, TAP2, SLC16A7, LMO7, LRIG3, HACE1, MAST4, MCMBP, DCN, CSNK2A2, LIPC, PPARGC1A, LMBR1, EVA1C, TAF1C, ST3GAL6, ACY1, KIF3A, ASPDH, SNU13, MAP7, TBC1D4, MAK16, SCAMP5, TXNRD2, KY, SPTLC2, EIF4A2, TPGS2, UCK2, SLC25A24, DOCK2, UBXN2A, EML4, LIMCH1, OSGIN1, TARDBP, TRHDE, SLC25A10, MAGOH, ARV1, PTGIS, CHORDC1, SNX7, CORO1C, EOGT, SERPINB9, FARSA, IPO4, ZRANB2, PSMB9, CA3, POLA1, SFXN5, SLC4A7, AOPEP, CES4A, NAV3, PGGT1B, PPIE, ACSL1, STK16, NABP1, DLL1, EIF3G, HSPA13, SLC30A7, QTRT2, SRD5A3, KLRK1, MED12L, PARP6, FBLIM1, PLCG2, ZNF664, KCNK3, COBL, CYP26A1, NTRK1, HABP2, ACAP2, CEP120, SMARCA2, DDX56, REPS1, GNB5, OASL, PPWD1, RMDN1, CLYBL, SERPINA6, GPD1, ALS2, ACAD9, IL15, ALDH2, FAM184A, PDZRN3, ITGAV, ENPP3, KCTD20, MFSD6, TARS3, TXNDC5, KHSRP, PLCD4, MAP4K5, SEC23IP, RFC2, SLC6A1, PLAAT5, CTTNBP2, TES, CAPN2, AKR1B10, HELLS, TAGLN, DNAJA4, IFTAP, NIN, RIOK3, CRY1, HSPB8, RFX6, GBP2, GATAD2A, USP33, IFITM1, OAT, GHR, PTP4A3, KALRN, APP, MYH14, MARS1, PDGFC, DPY19L3, RNF43, EFL1, NAF1, PPFIBP2, SLAIN2, CBX4, SLC35D2, FAABTP, SLC16A9, MYBL1, KRR1, TBPL1, SPTAN1, WDR5, FASTKD2, RAB5A, P2RY6, VLDLR, MGST1, COL5A2, TCOF1, SLCO2B1, PRUNE2, IARS1, MTMR7, MORC3, AHCYL2, GLYAT, NDUFS1, SLC40A1, TUFT1, PEAK1, CSRP2, SDAD1, SOX5, PDE8B, TTC39A, CYP2D6, DLG3, DGKH, CTNNAL1, GLYCTK
Column: FEBS-293-6230-s001.xlsx-Table_S3_SRF_TEAD_genes-gene_name; FEBS-293-6230-s001.xlsx-Table_S3_SRF_TEAD_genes-gene

Genes (5): FHL2, ACTB, ITGB1, SRF, CAV1
Column: FEBS-293-6230-s002.xlsx-FIG_7-Unnamed_2

Paper: PMC13669640
